Source: Rummagene, which extracts columns of genes from supplementary tables. Genes are given as human symbols even where the study used another organism, and not in the table's order.

Genes (47): CYP1A1, LIG1, RPA2, SLCO1A2, UGT1A9, XPC, RAD23B, CCND1, ABCB1, SOCS1, ERCC3, XPA, PTPN1, ABCC2, PTPN2, CYP2C8, SLCO1B1, CYP2C9, HIF1A, NR1I3, RPA1, CYP2D6, PPP2R2A, CYP2C19, AKT1, SLC22A1, ERCC5, ABCG2, CYP3A4, IFNG, ERCC2, CYP1A2, ORM1, ERCC4, SOCS2, ERCC8, CYP3A5, ULK3, RPA3, NR1I2, IFNGR2, SLC22A4, UGT1A1, ERCC6, PTPN22, IFNGR1, HFE
Column: 40246_2019_235_MOESM5_ESM.xlsx-Feuil1-Targeted_gene
Caption: for Illumina Multiplexed Sequencing kit” (Agilent technologies). Probes of 120 nucleotides long (Additional file **5**)  Table S5. Probe sequences. (XLSX 163 kb)

Genes (48): ABCC2, SOCS1, ORM1, CXCL8, HIF1A, CYP2C8, UGT1A1, NR1I2, RPA3, CYP3A4, ERCC3, XPC, ABCB1, HFE, ERCC6, PTPN22, CYP1A1, LIG1, RAD23B, UGT1A9, CYP3A5, PTPN2, SLCO1B1, NR1I3, AKT1, ABCG2, XPA, ERCC4, CYP1A2, IFNG, ERCC2, CYP2D6, SLC22A4, PTPN1, PPP2R2A, RPA2, RPA1, CYP2C19, CCND1, ERCC8, ULK3, SOCS2, SLC22A1, IFNGR2, SLCO1A2, CYP2C9, ERCC5, IFNGR1
Column: 40246_2019_Article_235.nxml--Gene_symbol
Caption: Forty-eight genes were selected and sequenced by NGS (Table **1**)  List and characteristics of the 48 sequenced genes (obtained from GeneCards® database)Plasma proteins, membrane transporters, and regulators (n = 10)ABCB1ABCC2ABCG2HFEHIF1AORM1SLC22A1SLC22A4SLCO1A2SLCO1B1Metabolism enzymes and regulators (n = 12)CYP1A1CYP1A2CYP2C19CYP2C8CYP2C9CYP2D6CYP3A4CYP3A5NR1I2NR1I3UGT1A1UGT1A9Cell cycle and proliferation (n = 5)CCND1PPP2R2ARPA1RPA2RPA3DNA repair (n = 10)ERCC2ERCC3ERCC4ERCC5ERCC6ERCC8LIG1RAD23BXPAXPCCytokine pathways (n = 6)CXCL8IFNGIFNGR1IFNGR2SOCS1SOCS2Kinases and phosphatases (n = 5)AKT1ULK3PTPN1PTPN2PTPN22

Genes (10): PTPN22, CYP1A2, RPA2, SOCS1, ERCC5, CYP3A4, SLC22A4, ORM1, UGT1A9, PTPN1
Column: 40246_2019_235_MOESM4_ESM.xlsx-All_poly_theoretical_MAF-All_polymorphisms
Caption: was obtained for each gene. The results were similar for both calculations (Additional file **4**)  Table S4. Rank product results. (XLSX 23 kb)

Genes (10): SOCS1, ORM1, CYP1A2, PTPN22, PPP2R2A, UGT1A9, RPA2, PTPN1, SLC22A4, HIF1A
Column: 40246_2019_235_MOESM4_ESM.xlsx-Poly_with_no_AltAF_excluded-Polymorphisms_with_no_AltAF_excluded
Caption: was obtained for each gene. The results were similar for both calculations (Additional file **4**)  Table S4. Rank product results. (XLSX 23 kb)

Genes (11): IFNGR2, ERCC5, PTPN22, CYP2C19, UGT1A9, SLC22A1, ULK3, CYP2C8, SLC22A4, CYP2C9, XPC
Column: 40246_2019_235_MOESM4_ESM.xlsx-Causing_alteration_theo_MAF-Variants_causing_protein_alterations
Caption: was obtained for each gene. The results were similar for both calculations (Additional file **4**)  Table S4. Rank product results. (XLSX 23 kb)

Genes (10): CYP2C19, CYP2C8, ERCC5, ORM1, XPC, UGT1A9, ULK3, SLC22A1, CYP2C9, PTPN22
Column: 40246_2019_235_MOESM4_ESM.xlsx-Causing_alteration_no_AltAF-Variants_causing_protein_alterations
Caption: was obtained for each gene. The results were similar for both calculations (Additional file **4**)  Table S4. Rank product results. (XLSX 23 kb)

Paper: PMC6717342
